Paper: PMC7409785
Gene lists read by software from the paper's tables and supplementary files (Rummagene). Names were converted to human gene symbols, whatever the organism studied; row order is not kept.

Column: peerj-08-9654-s005.xlsx-Table_S5-Unnamed_3
Caption: and two gene expression profiles (GSE40435 and GSE76351), we also found the same events (**Table S5**)  Genes exhibiting tandem promoter and gene body methylation from GEO (KIRC) datasets  Click here for additional data file
Genes (29): C1QL1, CA10, CD6, CD7, CDC50B, COL23A1, CREB3L3, EHF, EPN3, EYA4, FXYD3, GABRA2, GLIS1, IKZF1, ITGAX, LYPD6, MAN1C1, MUC15, MYO1G, NRG1, OLFM4, RAB25, RNF150, RUNX3, SRGAP3, STC2, TAGLN3, TFAP2A, TRPM2

Column: peerj-08-9654-s004.xlsx-Table_S4-Unnamed_2
Caption: positive correlation and were located in gene bodies also exhibited negative correlations in promoters (**Table S4**)  Genes exhibiting tandem promoter and gene body methylation from TCGA-KIRC datasets  Click here for additional data file
Genes (31): C1QL1, CA10, CD6, CD7, CDC50B, COL23A1, COL26A1, CREB3L3, EHF, EPN3, EYA4, FXYD3, GABRA2, GALNT17, GLIS1, IKZF1, ITGAX, LYPD6, MAN1C1, MUC15, MYO1G, NRG1, OLFM4, RAB25, RNF150, RUNX3, SRGAP3, STC2, TAGLN3, TFAP2A, TRPM2

Column: peerj-08-9654-s002.xlsx-Table_S2-Unnamed_1
Caption: 2007, and PIC3K2G, which was a known cancer susceptibility gene (Brown et al., 2015) (**Table S2**)  Gene exhibiting abnormal methylation and expression in ccRCC  Click here for additional data file
Genes (19): BSND, CA9, CLDN8, FABP6, FGG, FOXI1, GABRA2, GRHL2, GRIK3, GUCA2B, IL20RB, MUC15, MYEOV, PIK3C2G, PLA2G4F, PPDPFL, PRR35, SLC6A3, TFAP2B

Column: peerj-08-9654-s006.xlsx-Table_S6-Unnamed_2
Caption: CpGs, the CpGs with the highest correlation between DNAm and gene expression were selected (**Table S6**)  Distribution of differentially methylated CpG sites and genes in the feature selection stage  Click here for additional data file
Genes (54): ABAT, ACOT7, ADA, ADH1C, ADSS1, AK4, AKR1B1, ALDH1A3, ALOX5, AMT, ASAH1, CES2, CHEK2, CYP1B1, CYP2J2, CYP3A5, DHCR24, DPYS, ENPP3, FUT2, GGT1, GMPR, GSTM3, GSTO2, HOOK3, HSD17B12, HYAL1, IL4I1, ITPKB, LDHB, LPCAT1, MAN1C1, MCCC1, MGST1, NAT8, OXCT1, PANK1, PDE1A, PDE8B, PFKFB2, PFKFB3, PFKP, PIK3C2G, PIP5K1B, PKLR, PLA2G4A, PLCB2, PLCG2, PLOD2, RRM2, SHMT2, ST3GAL4, ST6GAL1, TBXAS1

Column: peerj-08-9654-s007.xlsx-Table_S7-Unnamed_5
Caption: Lempicki, 2009 and GeneMANIA 3.6 (Warde-Farley et al., 2010). As shown in Fig. 5A (**Table S7**)  Function enrichment and biological network analysis using five CpG sites  Click here for additional data file
Genes (5): ALOX5, NAT8, PDE1A, PDE8B, PFKP

Column: peerj-08-9654-s008.xlsx-Table_S8-Unnamed_2
Caption: a series of rigorous criteria were used to filtrate biomarkers (see “Materials and Methods”). **Table S8**  Characters of 21 methylation markers and their coefficients in ccRCC  Click here for additional data file
Genes (21): ABAT, ACOT7, ADA, ADH1C, ADSS1, CES2, CHEK2, CYP1B1, CYP2J2, GSTO2, HOOK3, HSD17B12, IL4I1, LPCAT1, MAN1C1, NAT8, RRM2, SHMT2, ST3GAL4, ST6GAL1, TBXAS1
